Paper: PMC12226291
Gene lists read by software from the paper's tables and supplementary files (Rummagene). Names were converted to human gene symbols, whatever the organism studied; row order is not kept.

Column: Table2.xlsx-Sheet1-x
Genes (45): ADRB2, ALOX15, BAX, BCL2, BECN1, CAMP, CASP6, CDC37, CHMP2A, DHX8, DHX9, FMR1, GAR1, GJB1, GPX4, GSK3B, GZMB, HKDC1, KDM5D, LDLR, MALT1, MAPK11, MAVS, MLKL, NFKBIA, NOD1, NOD2, ORMDL3, OTUD4, PCSK9, PKN2, PRDX6, PRF1, PTPN11, RSL1D1, SMAD2, SREBF1, SRP14, STAT6, TCEA3, TNFRSF11B, TOMM20, VIM, ZEB2, ZNF329

Column: Table3.xlsx-Sheet1-BAX
Genes (27): BCL2, BECN1, CASP6, CHMP2A, DHX9, GAR1, GPX4, GSK3B, GZMB, HKDC1, LDLR, MALT1, MAPK11, MAVS, MLKL, NFKBIA, NOD1, NOD2, PCSK9, PRDX6, PRF1, RSL1D1, SREBF1, STAT6, TOMM20, VIM, ZEB2

Column: Table4.xlsx-TableS4-mRNA-TF-TF
Genes (19): CEBPA, CEBPB, CTCF, ERG, FOS, FOXA1, GABPA, JUN, JUND, MAX, MYC, RAD21, RELA, SPI1, STAG1, STAT3, USF1, USF2, YY1

Column: Table1.xlsx-Sheet1-Gene_Symbol
Genes (599): ABL1, ACE2, ACSM3, ACSS2, ACTG1, ACTN4, ADAR, ADIPOQ, ADORA1, ADORA2A, ADORA2B, ADORA3, ADRB2, AGER, AHSA1, AIM2, AKT1, ALK, ALKBH5, ALOX15, ALOX5, ALPL, AMIGO2, ANKLE2, ANLN, ANO10, ANO6, ANXA1, ANXA2, ANXA3, APAF1, APIP, APOA1, APOC3, APOE, APOL1, APP, AQP1, ARID5B, ASIC1, ATF6, ATG16L1, ATG3, ATG5, ATG7, ATOH8, ATP6AP1, AXL, BAK1, BAX, BCL2, BCL6, BECN1, BGLAP, BHLHE40, BHLHE41, BIRC2, BIRC3, BNIP3, BNIP3L, BRCA1, BRCC3, BRD4, BSG, BST2, BTK, BTN3A1, CA1, CA9, CALM1, CALM2, CALM3, CAMP, CAPN1, CARD8, CASP1, CASP10, CASP3, CASP4, CASP5, CASP6, CASP7, CASP8, CASP9, CBFB, CCDC6, CCL5, CD14, CD274, CD55, CDC37, CDK1, CDK9, CDKN1B, CEBPB, CFH, CGAS, CHI3L1, CHMP1A, CHMP2A, CHMP2B, CHMP3, CHMP4A, CHMP4B, CHMP4C, CHMP6, CHMP7, CHRFAM7A, CITED2, CLEC3B, CLEC5A, CLEC7A, CMA1, CNR1, COL1A1, COL1A2, COL2A1, CPA3, CPTP, CRKL, CRTAC1, CRYZL2P-SEC16B, CSNK1A1, CSTB, CTSG, CTSV, CUL4B, CXCL8, CYBB, CYCS, DDX3X, DENND4C, DEPTOR, DGCR8, DHX8, DHX9, DKK1, DKK3, DNMT1, DNMT3A, DNMT3B, DPEP1, DPP8, DPP9, DRD2, DTX3L, DUOX1, E2F4, EED, EEF2K, EGFR, EIF3C, ELANE, ELAVL1, EPHA2, ERP44, ETS1, EZH2, EZR, FADD, FASN, FAT1, FCGRT, FGF21, FGF5, FKBP10, FLNA, FLOT1, FLT1, FMR1, FNDC4, FNDC5, FOXO3, FOXO4, FOXP3, FPR2, FSTL1, FTO, FUS, FXYD6, GABARAP, GABARAPL1, GABRG3, GALNS, GAPDH, GAR1, GATA1, GATA6, GBP1, GBP2, GBP3, GBP5, GGT1, GJA1, GJB1, GLMN, GNA15, GPER1, GPX3, GPX4, GSDMA, GSDMB, GSDMC, GSDMD, GSDME, GSK3B, GSTO1, GSTP1, GZMA, GZMB, H1-1, H1-2, H1-5, H2AB1, H2AC14, H2AC18, H2AC19, H2AC20, H2AC4, H2AC6, H2AC7, H2AC8, H2AJ, H2AX, H2AZ2, H2BC1, H2BC10, H2BC11, H2BC12, H2BC13, H2BC14, H2BC15, H2BC17, H2BC21, H2BC26, H2BC3, H2BC4, H2BC5, H2BC6, H2BC7, H2BC8, H2BC9, H3-3A, H3-3B, H3C1, H3C10, H3C11, H3C12, H3C13, H3C14, H3C15, H3C2, H3C3, H3C4, H3C6, H3C7, H3C8, H4C1, H4C11, H4C12, H4C13, H4C14, H4C15, H4C16, H4C2, H4C3, H4C4, H4C5, H4C6, H4C8, H4C9, HDAC2, HDAC3, HDAC6, HEATR5A, HKDC1, HMGB1, HNRNPA2B1, HNRNPC, HP, HSF1, HSP90AA1, HSP90AB1, HSP90B1, HTRA1, HUWE1, ICAM1, IFI16, IFI27, IFIH1, IFNB1, IGF2BP3, IKBKE, IKBKG, IKZF1, IL13, IL13RA2, IL17A, IL18, IL18BP, IL18R1, IL1A, IL1B, IL1RN, IL27, IL32, IL36B, IL36G, IL37, IL6, INPP5D, IQGAP1, IRAK3, IRF1, IRF2, IRF3, IRF9, IRGM, ITCH, JUN, KCNK5, KDM5D, KIF11, KIF23, KLF4, KRT6A, KRT80, LCN2, LDLR, LETMD1, LMNA, LOC102724334, LRPPRC, LY96, LYST, MALT1, MAP2K6, MAP3K20, MAP3K7, MAPK11, MAPK14, MAPT, MAVS, MCOLN1, MDH1, MDM2, MEFV, MELK, MELTF, METTL14, METTL3, MFHAS1, MIB1, MKI67, MLKL, MMP9, MPEG1, MRE11, MS4A2, MST1, MTOR, MUC1, MUC20, MVP, MYD88, MYH9, NAIP, NCR1, NDUFA13, NEDD4, NEK7, NFE2L2, NFKB1, NFKBIA, NFS1, NINJ1, NINJ2, NLRC4, NLRP1, NLRP13, NLRP2, NLRP3, NLRP6, NLRP7, NLRP9, NLRX1, NOD1, NOD2, NOP2, NOP56, NOS1, NOS2, NR1H2, NR2C2, NR4A1, ORMDL3, OSM, OTUD4, P2RX7, P4HA1, PAH, PAK2, PANX1, PARP1, PCSK9, PDCD6IP, PECAM1, PEPD, PGF, PIF1, PINK1, PJVK, PKM, PKN2, PLA2R1, PLAUR, PLCG1, POLA1, POLA2, POP1, PPARG, PPIC, PRDM1, PRDX6, PRF1, PRG2, PRIM1, PRIM2, PRKACA, PRKN, PRMT5, PROM2, PRORP, PRTN3, PTEN, PTGS2, PTPN11, PTX3, PVALB, PYCARD, PYDC2, RAB5A, RASGRF1, RBBP4, RBBP7, RBM26, RBMX, RCN1, RELA, RIPK1, RIPK3, RNF103-CHMP3, ROCK1, RPL27A, RPL3, RPL7A, RPS19, RPTOR, RRBP1, RSF1, RSL1D1, RUNX2, S100A12, S100A4, S100A8, S100A9, SCAF11, SDHB, SEC22B, SELENOW, SERPINB1, SERPINC1, SERPINH1, SESN2, SETD7, SF3A2, SGK1, SIGLEC14, SIGLEC15, SIRT1, SIRT3, SIRT6, SLC16A4, SLC30A7, SLC46A2, SLC4A2, SLC6A14, SMAD2, SMC4, SMURF2, SNAP25, SNIP1, SNRK, SNRPN, SOCS1, SOX10, SPP1, SPTAN1, SPTBN1, SQSTM1, SREBF1, SRP14, SRPK1, SSR1, STAT2, STAT3, STAT5A, STAT6, STING1, STK4, STXBP1, STXBP2, STXBP3, SUGT1, SUZ12, SYVN1, TAC1, TACR1, TAF6L, TCEA3, TET2, TFAM, TFAP2A, TFG, TIFA, TIRAP, TLR2, TLR3, TLR4, TLR8, TLR9, TNF, TNFAIP1, TNFRSF11B, TNFRSF21, TNFSF10, TNFSF13B, TOMM20, TP53, TP63, TPM3, TRAF2, TRAF3, TRAF6, TREM1, TREM2, TRIM21, TRIM24, TRIM25, TRIM31, TRIM38, TRIM45, TRIM59, TRIM6, TRIM64, TRPA1, TRPM2, TRPV1, TSLP, TUBB6, TUG1, TXNIP, UBE2D2, UBE2D3, UBR2, UCP1, UFL1, ULK1, USF2, USP14, USP18, USP24, USP25, USP47, USP48, USP8, USP9X, UTS2, VCAM1, VDR, VEGFA, VIM, VPS28, VPS4A, VPS4B, VSIG4, VTN, WFDC12, XIAP, XPNPEP1, YAF2, YTHDF2, YWHAE, YWHAZ, ZBP1, ZDHHC1, ZEB2, ZNF329, ZNF532
